Paper: PMC2174953
Gene lists read by software from the paper's tables and supplementary files (Rummagene). Names were converted to human gene symbols, whatever the organism studied; row order is not kept.

Column: 1471-2164-8-319.nxml--Unnamed_0
Caption: the UC samples and 9.4 times as many among MFS samples (also see Table **5**)  Gene variability by qRT-PCRGeneCOL1A2ELNFBN1INHBALMO7PCOLCEPDCD10PLOD2PTGESVDRminmedianmeanmax# > 1
Genes (10): VDR FBN1 ELN LMO7 PCOLCE PTGES PLOD2 INHBA PDCD10 COL1A2
